Paper: PMC9198352
Source: Rummagene, which extracts columns of genes from supplementary tables. Genes are given as human symbols even where the study used another organism, and not in the table's order.

Column: fgene-13-871988.nxml--mRNAs
Caption: of patients and which may be the therapeutic and prognosis target in malignant tumors. **Table 1**  miRNAs sponged by lncRNA DLX6-AS1 and miRNA targets in various tumorsARPP19—EZH2 PTEN TRPC3GSPT1CELF1BDNFSTAT2PLK4CDK4DLK1PRR11BMI1ZEB2FZD4/FZD6/Wnt/beta-cateninFLH2E2F1HIF-1αPaxillinMMP-2CXCL17Cul4A/ANXA10WEEK1OCT-1PDK1HSP90B1VEGFARUNX2HOXA9SNCGHOXA1
Genes (21): ARPP19, BDNF, BMI1, CDK4, CELF1, CXCL17, DLK1, E2F1, GSPT1, HOXA1, HOXA9, HSP90B1, MMP2, PDK1, PLK4, PRR11, RUNX2, SNCG, STAT2, VEGFA, ZEB2
